Paper: PMC6910134
Gene lists read by software from the paper's tables and supplementary files (Rummagene). Names were converted to human gene symbols, whatever the organism studied; row order is not kept.

Column: NIHMS1544712-supplement-4.xlsx-BMI_Associated-HumanGeneName; NIHMS1544712-supplement-4.xlsx-BMI_Associated-HumanEnsembleID
Caption: (DEPICT) tool identified 123 obesity GWA genes (Ghosh and Bouchard, 2017; Turcot etal., 2018; **Table S3**)
Genes (259): ZNF12, MTCH2, KLHL32, UBE3C, BRAP, AXIN1, IGF2BP1, COL4A4, PTPN2, NFIX, DDX42, SGCZ, CREB1, KDM4C, USP37, SWI5, SEMA6D, FAIM2, IRX5, L3MBTL3, CTBP2, IRS1, TTLL7, HTR3D, FPGT-TNNI3K, ARG1, TLR4, CDH13, ENTPD6, PTBP2, TBX15, ELAVL4, REG3A, DEFB112, TRAFD1, GRB14, YIPF7, COPS8, KCNJ12, CCNE1, SPRY2, SUFU, NT5C2, NOL9, CXXC5, UNC5D, AK5, GNAT2, SCARB2, ZNF101, MAST2, GALNT10, NAV1, MRAS, TMEM18, GGNBP2, OR4C15, NEGR1, EIF3H, ZNF608, HIF1AN, BMAL1, UBE2E3, ZFP64, KLC1, MCM6, CPS1, BACE2, RAB3GAP1, ICA1L, KCNG3, RAB27B, ARAP1, BTBD7, MAGI2, DNALI1, PDS5B, MTOR, PRKD1, CADM2, SYT4, RAPGEF3, MYEOV, DHH, ZFR2, DDC, PPP1CB, DOCK1, MACROD2, GRID1, NLGN1, OLFM4, HLA-DQA2, CSNK1G2, FSHB, CSMD3, FOXO3, CPEB4, ERBB4, TCTN1, KCNJ11, MC4R, SEMA6C, FLT3, MCTP2, FTO, NRXN3, FPGT, RAB21, UBE2R2, GALNT9, RABEP1, CADM1, ALK, RASA2, SLC22A2, PLA2G6, ATP2A1, ASB4, ZFHX3, PDXDC1, FBXL17, GNB1, PCDH17, GIPR, ZNF536, PAM, YWHAZ, NCAM1, APOE, TMEM38B, MTIF3, IFNGR1, TAL1, DEPDC1, LINGO2, ETV5, TFAP2B, ABLIM3, HIVEP1, GPRC5B, ACAP2, RARB, SLC39A8, CFAP20DC, REEP3, QPCTL, HSD17B12, NCK1, TRAF3, KCNK3, TNRC6B, DMXL2, CALCR, LRP1B, ADCY3, MON1A, PRMT7, KSR2, BCDIN3D, OR4A5, ALCAM, SOX5, MACROD1, VWC2, CLVS1, AUTS2, GNPDA2, CPNE8, MAP2K5, HS3ST5, PDZRN4, PICK1, COL16A1, CLIP1, ITGB3, SEC16B, NLRC3, HTR1A, CRTC1, TCF7L2, CRB2, CPNE4, STAG1, FOXP2, LMX1B, ZNF169, GBE1, PPARG, SMG6, SYT13, HIP1, HNF4G, BCL2, SSBP3, BMP2, STXBP6, PLXNA4, NPBWR2, PGPEP1, ITIH1, MMS22L, RBFOX3, ELP3, POC5, WNK1, RALYL, ALPK1, SPAG16, INO80E, FGF2, DPYD, PCSK1, COBLL1, HHIP, ILRUN, RCAN2, VEGFA, KCTD15, ZBTB7B, ZBTB10, BDNF, FHIT, C12orf42, EPB41L4B, GPR61, ADARB1, METTL8, ETS2, GRP, SBK1, CD47, EHBP1, HS6ST3, KAT8, C4orf33, AGBL4, CALCRL, TRIM66, LEMD2, RPTOR, CACNA1D, DUSP26, ADCY5, RBFOX1, FUBP1, DUSP6, ACHE, CBLN1, SKAP1, POU2AF2, FIGN, ADAM23, AKAP6, TNNI3K, IRX3, CTNNA2, RNH1, ZBTB35

Column: NIHMS1544712-supplement-4.xlsx-PradarWilliDE-HumanGeneName
Caption: (DEPICT) tool identified 123 obesity GWA genes (Ghosh and Bouchard, 2017; Turcot etal., 2018; **Table S3**)
Genes (510): TNFRSF9, S100A12, WFIKKN2, HILPDA, IRS2, RPS2, FKBP5, MAGEL2, SRD5A1, VAMP1, SLC16A14, SLCO4A1, NUPR1, KCNIP4, NID2, MSRB1, SEMA3E, SMTN, SLC7A4, CACNB4, KLHL11, ZNF749, PLEKHM1, HSPB3, PDK4, PNP, SUSD3, SMIM17, ZNF652, INSR, RAB3IL1, CLEC17A, ATF5, LOXL2, PLEKHD1, PDLIM1, TFPI, S100A9, ARC, BMP1, SNRPN, LGI4, NKAIN3, ACSL5, ALOX15B, PIM1, PPFIA2, RWDD2B, CHSY1, LPAR4, EEIG2, SLC6A1, SAT1, LGI2, HBA2, NDN, CBFB, SLC2A4, SOCS3, TMEM150A, FBXO32, IGFBP4, EFNA1, PLIN2, SYT2, IGFLR1, TPT1, MED9, SLC17A6, HCRTR2, EVA1C, ACY3, ADAMTS9, MAFB, ZFP36L2, SLC39A10, NDST3, LMX1B, TLR2, ACTB, OSGIN2, OSMR, IL4R, PTTG1IP, HBM, TIMP4, EHD4, SLC6A20, GADD45A, MPZL2, KIT, C8orf34, TRIM58, MAFF, ANKEF1, S100A6, KCNE4, SMIM3, NAMPT, PPP1R3C, CHODL, HIC1, VAX2, ANKRD29, APOLD1, AQP7, SLC17A8, ATP6V0E1, FSTL3, PNMT, PLEKHG2, KLHL13, SULT1E1, CLSTN2, CSRNP1, PHACTR1, GRM5, CRACD, CD93, ADGRE2, FXYD3, ADAMTS15, PI15, RFTN1, IGSF10, SIGLEC7, TCAF2, DHRS3, MTHFD2, SLC25A37, PCOLCE, TRIP10, UBALD2, PRKX, RGPD3, BCL2A1, LCN2, TMEM86B, SLC18A2, IRF7, HBB, LILRB3, TIMP1, SERPINE1, PBX1, GPR52, PLEKHO1, MPHOSPH9, SERTAD4, ZNF391, VKORC1, SLITRK6, TNIP2, SAXO2, ISG20, EN2, PTPN1, FHL2, RARA, CRISPLD2, LRRC32, PDLIM4, PYGL, OR7A5, EPHA2, SRPX2, OMG, MEDAG, ARRDC2, SPTB, ZC3HAV1L, TMT1B, COL4A1, PPP1R3B, IL1R2, ZBTB16, IFITM2, CAMK2G, AUP1, RELA, CDKN1A, KIAA0040, IL15RA, LYVE1, SH2D2A, CHI3L1, SDS, MYO1G, CALHM1, RGS20, MCF2, FBLIM1, TGM2, WNK4, ZC3H3, CCDC110, CDK2, HTR7, PPP1R35, FKBP10, TIPARP, LHFPL3, FIBCD1, TNFRSF1A, TEAD4, CDH26, MED12L, KY, EDN1, F2RL3, C1orf162, HES4, KNCN, SALL2, KRT17, C1R, BCL6, ZC3H12A, CACNA1G, GPR4, RIN3, FOSL1, MAPK4, GABRA1, SLC23A1, STC2, TNFRSF10B, TNFRSF12A, SLC25A28, H1-2, RHOBTB3, NXT1, MKRN3, ASAP3, C3orf52, ITPRIP, BAZ1A, GJA5, HMOX1, ICAM1, PHLDA3, UBL4B, ARID5A, CEMIP, FAM234A, PCDHGB4, SPSB1, RASD1, PHF19, KRT16, HIF3A, CRACDL, COL19A1, ABCD2, MYBPH, MT1A, EMP3, MT1X, GALNTL6, CCL2, LIF, KCTD19, EPN3, PLAUR, NFKB2, MT2A, TRIM66, MT1E, CHI3L2, SMYD2, SMOX, PRPH, SLC16A6, RFPL2, CLEC4E, IFITM3, SERTAD1, NNMT, TESPA1, IDH3A, EMP1, SHPK, ATOH8, GPR85, YBX3, SCN2B, NFATC4, PHKB, TNFSF14, TP53, VSNL1, RFX4, S100A8, S100A3, FES, SACS, SIAH1, RELB, FOXP2, PLA1A, ECE1, FABP4, CEBPD, RAB20, OXR1, EMD, VSIR, FGFRL1, NEFL, CLIC1, SPHK1, SECTM1, TTC38, ZNF497, NUP188, MEOX2, TBR1, ITGB4, GRHL3, SLC6A8, EIF4EBP1, YTHDF1, SH3GL1, CCDC177, CXCL1, GABRB2, SIGLEC9, SCRN3, BCL2L1, FAM107A, CXCL2, NFKBIA, FADS3, VEPH1, IL1R1, H2AC8, ALAS2, CD44, PXDC1, MIDN, GPR61, CHRNB3, FBLN1, BCL3, SNAI1, ODAM, AEBP1, EXTL2, DEPP1, IGFN1, ARTN, TSC22D1, MSTN, FPR1, HTR1E, BEND6, SLA, COL24A1, CDC42EP5, NDNF, MYOZ3, RGS16, TSKU, AANAT, MGST1, VSIG4, ELL2, C2CD4A, GPR139, C17orf75, BTG3, SCRT1, PRIM1, SDC4, HBA1, COMP, GMNC, CDIN1, ERRFI1, SBNO2, BATF3, CSMD3, SMKR1, NXPH2, CYP39A1, COL4A2, GDPD1, SEC14L2, RUNX3, NPAP1, GLRB, GADD45G, AURKC, TUBGCP5, C1S, CCL20, CPNE9, ZNF718, INAFM2, CHST3, KRT222, RHOB, GMEB2, SCN4B, GALNT18, STEAP4, NREP, CD163, VASN, APOL4, PRDM1, AHNAK2, ADM, PNRC1, MT1M, CD300E, MAP2K3, MYO5B, IP6K3, CEBPB, RNF224, LILRA5, NEFH, SOCS1, ARHGAP20, OLAH, SLC1A5, RASSF9, FOSL2, FTL, SAMHD1, SLC11A1, ECRG4, SPATA3, TUBB6, KBTBD11, SGK1, RPL8, ATP6V1B1, GUCY1A1, MAPKAPK2, GLUL, DOK7, PCDHGC4, DRD3, SERPINA3, SLC39A14, TRIB3, CCDC198, NR1H2, RAB13, NOMO2, FURIN, FRMD8, ANKUB1, H2BC21, ITPKC, LRRC1, GINS3, ETV4, IRAG1, FAM110C, GADD45B, EIF1, CD1D, OSGIN1, RNF217, ASAP2, SESN1, P3H1, C11orf96, LMNB1, ELAVL2, PIM3, THBD, F3, TRAM1L1, SCN1A, MCUB, ST3GAL1, CNN3, SPTSSA, VASP, OR1F1, SOD2, IL17REL, MAP3K6, SANBR, RHBDF2, HP, SDHAF2, IL1B, NPVF, ANGPTL4, DOK6, FAM20C, UNG, CSTB, IL33R, ACKR1, RGS7BP, KLF9, PHC2, ITGA5, FGF12, COL6A3, PROX2, AXL, CLCF1, DIPK1C

Column: NIHMS1544712-supplement-4.xlsx-PradarWilliDE-HumanEnsembleID
Caption: (DEPICT) tool identified 123 obesity GWA genes (Ghosh and Bouchard, 2017; Turcot etal., 2018; **Table S3**)
Genes (508): CSTB, ANKUB1, LILRA5, EVA1C, ZNF749, CDH26, IGFBP4, MAFF, SGK1, EPHA2, RNF217, PLA1A, AUP1, ATP6V0E1, CD44, SLC11A1, IRF7, CNN3, OXR1, MPHOSPH9, CACNA1G, APOLD1, SAT1, FBXO32, CEBPB, SMIM17, GRM5, C8orf34, ODAM, SCRT1, INSR, HBM, PLEKHM1, KLHL13, EMD, SPTSSA, IRS2, OLAH, S100A3, VEPH1, PNMT, CSRNP1, IP6K3, CDC42EP5, BATF3, SLA, CLIC1, TPT1, SMIM3, S100A6, FGFRL1, S100A12, RHBDF2, EN2, SECTM1, CYP39A1, SNRPN, RGS7BP, PLEKHD1, MAGEL2, ZNF718, SAMHD1, IGFLR1, COL4A2, GABRA1, PPP1R3C, VASP, KCNIP4, TBR1, SLC16A6, ARID5A, PDK4, MSTN, CXCL2, LMX1B, LMNB1, TIMP1, DOK7, YTHDF1, SIGLEC9, CHST3, FOSL2, TCAF2, KIT, COL4A1, IDH3A, RPL8, SERTAD4, LYVE1, MGST1, TNFRSF10B, TSKU, KNCN, IL15RA, CEMIP, MKRN3, MT1M, H1-2, TNFSF14, SLC6A20, MSRB1, SULT1E1, CD163, SLCO4A1, TNFRSF1A, FKBP10, TEAD4, ETV4, ASAP2, SYT2, RAB20, SERTAD1, PLEKHG2, TRIM58, SLC16A14, STC2, ST3GAL1, TTC38, CXCL1, DOK6, ICAM1, H2BC21, ARRDC2, HTR1E, MCF2, IFITM3, GMEB2, ZNF391, FBLIM1, GALNT18, ARC, TNIP2, MCUB, S100A8, PDLIM1, CRACDL, FGF12, SDHAF2, PI15, OSGIN1, SAXO2, FAM234A, RGS16, ACSL5, GADD45A, PHC2, AXL, IL1B, TIMP4, AURKC, YBX3, LRRC32, APOL4, PYGL, NPAP1, NEFH, RHOB, ADM, ADGRE2, FOXP2, ZFP36L2, PPFIA2, MYBPH, ECRG4, CCDC198, SIAH1, MAFB, IGSF10, SESN1, RELA, CHI3L1, ZC3H3, GUCY1A1, SH3GL1, SCN2B, NPVF, AHNAK2, GRHL3, ANKEF1, RPS2, CLEC17A, PBX1, TFPI, PIM3, TRAM1L1, ADAMTS15, PNP, HP, LILRB3, PHLDA3, PROX2, CDK2, ELAVL2, RFTN1, EMP3, VAMP1, BCL6, PHKB, GPR4, IL17REL, RAB13, CEBPD, CCDC177, SLITRK6, ACY3, ZC3H12A, PXDC1, CD1D, HSPB3, SEC14L2, KCTD19, MYO5B, CDKN1A, CACNB4, F2RL3, F3, FADS3, KRT222, LHFPL3, OR1F1, GPR52, AEBP1, ISG20, MYOZ3, MT1E, MT1A, PHACTR1, CDIN1, RASSF9, FURIN, SERPINA3, PCDHGB4, SMOX, SNAI1, SUSD3, FHL2, ZNF652, SCN4B, ARHGAP20, COL19A1, RHOBTB3, TRIM66, CCL2, MEOX2, TRIP10, DRD3, MAP2K3, EIF1, ARTN, UBALD2, PTTG1IP, MT1X, CAMK2G, GPR139, GADD45B, ATP6V1B1, FIBCD1, FABP4, PPP1R35, WFIKKN2, HTR7, RFX4, TRIB3, VSIR, ITPRIP, PRIM1, NXT1, TMEM86B, TMT1B, SERPINE1, RARA, RASD1, NFKB2, NR1H2, MPZL2, SLC23A1, MED12L, SOCS3, KIAA0040, RGPD3, SCRN3, KCNE4, RNF224, ATOH8, SDC4, KRT17, C17orf75, CD93, PLAUR, SDS, ANKRD29, IL33R, BCL3, NID2, FOSL1, TP53, PDLIM4, GMNC, CALHM1, BMP1, VKORC1, RFPL2, SOCS1, MTHFD2, TNFRSF12A, PCDHGC4, SLC25A37, LGI4, ERRFI1, SLC25A28, C1orf162, PPP1R3B, HILPDA, CRISPLD2, ZC3HAV1L, COL6A3, NREP, AQP7, ECE1, MYO1G, GPR85, AANAT, MAP3K6, PLIN2, NEFL, CCL20, NAMPT, CRACD, RUNX3, BTG3, FTL, RIN3, MAPKAPK2, ACKR1, EPN3, DHRS3, COL24A1, DEPP1, ANGPTL4, SLC2A4, INAFM2, CHODL, IL1R1, ZBTB16, TUBB6, TMEM150A, PLEKHO1, HIC1, NDNF, ATF5, PNRC1, KRT16, FRMD8, FAM20C, CPNE9, FBLN1, GPR61, C3orf52, BEND6, ITGB4, ELL2, SH2D2A, MAPK4, RWDD2B, CHI3L2, BCL2A1, WNK4, PRKX, C1S, FXYD3, GDPD1, LGI2, CCDC110, SRPX2, COMP, EMP1, SPSB1, SMTN, SRD5A1, GABRB2, SLC6A1, VSIG4, HBA1, CLCF1, SMYD2, EIF4EBP1, H2AC8, EEIG2, PIM1, OMG, TUBGCP5, SMKR1, SBNO2, C1R, FES, LCN2, SLC18A2, SPHK1, IGFN1, RELB, PTPN1, C11orf96, SALL2, SLC17A6, IFITM2, ALAS2, FADS6, NXPH2, ASAP3, PCOLCE, C2CD4A, FKBP5, SLC39A10, CD300E, MED9, FAM110C, VASN, KLHL11, SIGLEC7, LRRC1, DIPK1C, VSNL1, GADD45G, LPAR4, ITPKC, SLC6A8, MIDN, PHF19, NFATC4, SANBR, GJA5, FAM107A, ALOX15B, ADAMTS9, TSC22D1, NUPR1, NFKBIA, GINS3, TESPA1, UBL4B, RGS20, GLRB, NDN, HBB, CSMD3, THBD, SLC7A4, SPTB, SLC39A14, HBA2, CLEC4E, EXTL2, ITGA5, EHD4, STEAP4, P3H1, RAB3IL1, HCRTR2, SLC17A8, OR7A5, GLUL, SCN1A, PRDM1, HMOX1, VAX2, ABCD2, SPATA3, EFNA1, LIF, CBFB, CHRNB3, CHSY1, ZNF497, UNG, MT2A, HES4, NUP188, SHPK, BAZ1A, BCL2L1, OSMR, SLC1A5, KLF9, S100A9, SACS, SEMA3E, TNFRSF9, MEDAG, KY, CLSTN2, GALNTL6, EDN1, TIPARP, KBTBD11, OSGIN2, NDST3, NNMT, HIF3A, TLR2, TGM2, IRAG1, FSTL3, IL4R, IL1R2, FPR1, ACTB, LOXL2, PRPH

Column: NIHMS1544712-supplement-6.xlsx-MotifChanges-TF
Caption: of the 2,407 hibernator pARs, revealing 1,048 motif sites for 29 different regulatory proteins (**Table S5**)
Genes (19): NR2C2, IRF4, RXRA, POU2F2, YY1, SP1, MAX, MEF2A, ETS1, TFAP2A, USF1, ELF1, NFE2, E2F1, POU6F2, HNF4A, HEY1, SRF, EBF1

Column: NIHMS1544712-supplement-6.xlsx-Squirrel_pARObese_Enrichments-DNA_BindingProtein; NIHMS1544712-supplement-6.xlsx-Lemur_pARObese_Enrichments-DNA_Binding_Protein; NIHMS1544712-supplement-6.xlsx-Microbat_pARObese_Enrichments-DNA_Binding_Protein; NIHMS1544712-supplement-6.xlsx-Tenrec_pARObese_Enrichments-DNA_Binding_Protein
Caption: of the 2,407 hibernator pARs, revealing 1,048 motif sites for 29 different regulatory proteins (**Table S5**)
Genes (371): EN2, DBP, SHOX2, DLX6, BARHL2, ZSCAN16, TFAP2A, ESRRG, HOXB13, SPI1, ZBTB7A, TBX15, NFATC1, DUXA, SP8, FOXK1, DLX5, GBX2, HOXA2, HOXC10, GSX1, ISX, E2F3, BSX, SOX4, POU5F1B, PITX1, ELF1, TFEC, RXRB, GBX1, TEAD3, HLF, FOXP3, NFE2, LMX1B, FOXG1, TCF7L1, VSX1, ZNF410, PAX4, RARB, SOX9, PHOX2A, GMEB2, ERF, LEF1, PRRX2, SOX7, ERG, TBX1, PAX7, ID4, ATF7, RAX, MEF2A, TBX21, ETV2, PROX1, RXRG, TP63, EBF1, NR2E1, DLX2, PAX9, LBX2, CUX1, ZNF143, BHLHE22, IRX5, ZNF75A, MNX1, PROP1, POU3F3, LMX1A, NR2F6, PAX6, ZBTB7C, NFIB, ONECUT3, MNT, ZBED1, FOXL1, RAX2, MYBL1, NHLH1, TGIF2, SPIC, PKNOX2, CUX2, HOXB5, GATA4, HOXD11, GLIS2, MEIS3, LHX9, IRF9, HOXB2, JDP2, GATA3, TBXT, RORA, E2F2, ZNF740, HOXA13, POU3F4, MEF2B, EMX2, RFX3, GLIS3, MEOX1, SPDEF, GSC2, SP1, TBX5, CEBPG, PRDM4, EGR4, THRA, KLF13, E2F7, EVX1, TBX4, SP3, POU6F2, CTCF, HOXA1, SNAI2, ZIC4, CREB3L1, ELK3, ZSCAN4, NKX3-1, E2F8, FOXJ3, GATA5, AR, GSX2, POU2F2, ELF5, CREB3, SOX8, HOXC12, SOX14, NR2F1, UNCX, NFIA, GLI2, ZBTB18, HSF2, POU2F1, DPRX, VSX2, ZBTB49, GLIS1, FEV, TFAP4, ONECUT2, ZBTB7B, OLIG1, HSF4, VDR, E2F4, ATF4, GABPA, RFX5, TEF, CDX1, CDX2, ONECUT1, EGR1, MEIS1, RUNX2, EGR3, PITX3, HOXD13, ETV3, SOX10, ZNF524, SPIB, IRX2, ALX3, VAX2, SHOX, MAFK, RARA, NEUROG2, TGIF1, FIGLA, NFKB1, MEIS2, ZIC3, MEOX2, ESX1, MAFG, XBP1, RHOXF1, POU4F1, RFX2, NR3C2, OTX2, EOMES, ZNF282, POU3F1, ZNF232, SRY, ZKSCAN3, DLX4, SREBF2, POU2F3, MSC, ZNF713, LHX2, HNF1A, PAX3, CEBPB, ZNF784, USF1, HMX1, ETV6, THRB, TCF3, HESX1, MLXIPL, VENTX, ESR1, MSX2, POU4F3, GCM2, SOX21, NR2C2, ELF4, NRL, ESRRA, HES7, HMX3, SOX2, TBX19, MYBL2, CEBPD, TFAP2C, PDX1, EVX2, PAX5, KLF16, FOXD3, CENPB, HOMEZ, RXRA, MIXL1, NOTO, ALX4, IRF5, RARG, NR4A2, FOXI1, IRF4, TBX2, YY2, TFAP2B, ESRRB, HSFY2, HMX2, OTX1, HOXD8, OLIG2, DLX3, NFAT5, HEY2, TFEB, ETV1, BCL6B, HOXA10, FOXD2, DRGX, FLI1, TEAD1, HOXD12, HIC2, GSC, ZIC1, BHLHE41, NEUROD2, MGA, TFCP2, NFKB2, ELK4, NFIX, FOXB1, HNF4A, DMBX1, SOX18, POU4F2, HNF1B, HOXB3, ETV5, IRF8, NR3C1, ELF3, PRDM1, PHOX2B, MYF6, PRRX1, FOXO6, EMX1, MEF2D, MAX, TBX20, ELK1, ETS1, ETV4, FOXJ2, HEY1, FOXC1, SP4, HOXC11, BHLHE40, PKNOX1, KLF14, BMAL1, MESP1, IRF3, GCM1, EHF, HSF1, BATF3, TFE3, YY1, SCRT2, GRHL1, MTF1, HES5, NFIL3, EN1, PAX1, SMAD3, ARX, MSX1, TEAD4, CEBPE, VAX1, CPEB1, POU3F2, EGR2, FOXC2, LHX6, TGIF2LX, ISL2, BHLHE23, RFX4, MLX, RUNX3, NRF1, OLIG3, CLOCK, SCRT1, SOX15, FOXO1, FOXO4, DLX1, SRF, E2F1, BARX1, TCF4, BHLHA15, PAX2, MAFF, HOXC13, IRF7, POU1F1, FOXO3

Column: NIHMS1544712-supplement-6.xlsx-pAR_ParallelMotifEnrichments-Regulatory_Proteins_with_Motifs_Significantly_Enriched_in_All_Four_Hibernators
Caption: of the 2,407 hibernator pARs, revealing 1,048 motif sites for 29 different regulatory proteins (**Table S5**)
Genes (12): SOX9, VENTX, TBX15, PAX9, MEIS2, NR4A2, RXRG, SOX10, RORA, SOX8, RFX2, TP63

Column: NIHMS1544712-supplement-7.xlsx-Hibernator_pARsCodingChanges-Human_Gene
Caption: to cause amino acid changes in 2 or more hibernators at non-hibernator conserved sites (**Table S6**)
Genes (255): FGF2, SLC2A8, HIBCH, TENT4B, STAU2, KMT2D, PTBP2, KL, SLC1A1, KCTD19, CAMSAP2, RASA1, CARMIL1, SIPA1L1, SHANK2, RXRG, ZNF318, TRNT1, PHLDB1, AFDN, BOD1L1, LIN9, AHNAK, TMEM74, EIF3B, LAMB2, BCAS1, MAN2A1, ABCC12, KIDINS220, PRDM5, SEC61A1, NSD2, ZNF112, SFXN1, PIK3AP1, PIP4P1, C1orf50, SORBS2, MCOLN2, APBB2, REN, MAPRE3, CHST15, TMED3, SCLT1, SFMBT1, CAND2, ZNF236, STAM2, IGSF10, PLEKHA1, IL1B, TTC28, WDR11, NR2C2, MINAR1, KCTD3, CCM2, SELP, MAP3K21, LIFR, BBS7, MYH11, HPS3, CNTN4, CARMIL3, FCRLB, CLTC, KICS2, ZBTB41, IQCH, RAI14, SEC16A, ZNF521, CBLL1, TANC1, MRPL2, NOTCH1, TMF1, SBF2, AKTIP, BBOF1, PGGT1B, SH2D3C, KCNJ16, DNAAF11, TRIM28, DNAH8, UGT8, CHML, FBXO48, THUMPD3, CYP2A13, DICER1, TNRC6C, UBE3C, EXOC8, USP53, VPS13D, ADCY10, LATS1, SH3GL3, NIPA2, TIMM21, URI1, OSMR, TLL1, ARHGAP20, KHDRBS3, SEC23IP, DENND1B, TAF4B, PAIP1, CHMP4C, ESR2, MAP3K1, MAGI1, CFAP46, GABRR3, RYR2, AGL, LCT, SLC38A9, PBX1, MPHOSPH10, ACSBG1, SLC26A7, CSMD1, LRRN3, RYBP, RASGRF1, ASB7, MAPRE2, MAGI3, ZEB2, ADGRA3, OSGEPL1, ALPK2, TARBP1, LHX9, KIAA0232, APEH, RPGRIP1L, SMC1B, PHF20L1, PDE5A, ALAS1, PCNX2, TSNAX, MYH8, USH2A, VEGFC, CNTN6, TRIP11, TSHZ3, ANKRD62, LCMT2, HTR7, ZNF652, TENM2, MAST4, SHROOM3, RBL2, SMARCA2, SLC13A3, SYNPO2, CEBPA, AGBL3, NPR3, TAAR5, ADAMTSL1, NTRK3, F13B, TENM3, PGC, NKAPL, GFOD2, RMND1, CDC73, PALMD, MCMBP, TCF7L2, TTC13, ALLC, CPSF2, MYOZ2, LRP1B, PRSS12, GPR37, ZBED4, ZNF879, BAG5, NDNF, PRICKLE1, NUTM1, TSHZ2, LRRFIP1, SLC44A3, SELE, GPR139, ADAMTS9, PAPPA2, RBM15B, AGAP3, LYST, FBXO22, PHKB, PABIR1, KRT27, PPP4R1, TMCC1, SIX2, ASAP1, UBXN7, DHX32, MDFIC2, ADGRA2, APMAP, KCTD1, DDX60, NUDT6, ARHGEF10, ZNF688, POLG, ZNF605, RIPK2, TADA1, PTPN6, CAND1, ZNF704, TRPC3, CLK2, GNA12, TRIM26, ZNF579, ARHGEF12, NBEAL2, ZNF580, SLC46A2, ABCC6, FRYL, ZFHX4, PIWIL1, SRCIN1, USP7, FAM91A1, FAT4, COG2, PTAR1, PDZRN3, EXOSC9, LPIN1, LARP7, TAF5L
